Source: Rummagene, which extracts columns of genes from supplementary tables. Genes are given as human symbols even where the study used another organism, and not in the table's order.

Genes (14): ART4, ATM, BGN, CCL21, COL1A2, COL3A1, COL4A4, F13A1, FLRT2, KANSL1, MMRN1, SLC40A1, SMN1, TFPI
Column: jir-14-5419.nxml--Gene_Symbol
Caption: **Table 4**  Top Upstream Regulators Identified by Ingenuity Pathway Analysis, Based on the Relationships with Differentially Expressed GenesHMGB2PDGF BBECSITCD24CDK9

Paper: PMC8542577
